Paper: PMC11446686
Source: Rummagene, which extracts columns of genes from supplementary tables. Genes are given as human symbols even where the study used another organism, and not in the table's order.

Column: JCSM-15-2143-s001.docx-0-Gene_Name
Genes (8): SCFD1, CHAD, ZDBF2, JAK2, USP54, NIPAL3, KDM5D, EIF4A2
